Source: Rummagene, which extracts columns of genes from supplementary tables. Genes are given as human symbols even where the study used another organism, and not in the table's order.

Genes (9): ARRDC3, CASP8, CHEK2, ESR1, GATAD2A, HSPA4, KLHDC7A, MDM4, MRPS18C
Column: EMS84721-supplement-Supplementary_Table_8.xlsx-Level_1_target_genes-gene
Caption: that were prioritized via potential coding/splicing changes (Supplementary Table 7), ten via promoter variants (**Supplementary Table 8**)

Genes (31): ADCY3, AKAP9, ANXA13, AP4B1, ATP6V0A1, CALR, CBX8, CCDC91, CHEK2, CILP2, CLPTM1L, COA3, CYP51A1, FARSA, GATAD2A, HAPLN4, L3MBTL3, LRRD1, LYL1, MRPS18C, OR14J1, PEG10, PHLDA3, PIDD1, PRC1, SSBP4, SUGP1, SYCE2, TERT, TLR10, TTC28
Column: EMS84721-supplement-Supplementary_Table_8.xlsx-CCV_NEUTRAL-gene
Caption: that were prioritized via potential coding/splicing changes (Supplementary Table 7), ten via promoter variants (**Supplementary Table 8**)

Genes (11): CASP8, CFLAR, CLK1, ESR1, MDM4, MRPL34, NDUFB3, PEX14, POGLUT3, TERT, TNFSF10
Column: EMS84721-supplement-Supplementary_Table_8.xlsx-CCV_ERNEG-gene
Caption: that were prioritized via potential coding/splicing changes (Supplementary Table 7), ten via promoter variants (**Supplementary Table 8**)

Genes (12): ADAM29, ARRDC3, CDCA7, CDKAL1, CYBRD1, FOXI1, HSPA4, KLHDC7A, MAFF, MLLT10, UQCRH, ZBTB38
Column: EMS84721-supplement-Supplementary_Table_8.xlsx-CCV_ERPOS-gene
Caption: that were prioritized via potential coding/splicing changes (Supplementary Table 7), ten via promoter variants (**Supplementary Table 8**)

Genes (53): ADAM29, ADCY3, AKAP9, ANXA13, AP4B1, ARRDC3, ATP6V0A1, CALR, CASP8, CBX8, CCDC91, CDCA7, CDKAL1, CFLAR, CHEK2, CILP2, CLK1, CLPTM1L, COA3, CYBRD1, CYP51A1, ESR1, FARSA, FOXI1, GATAD2A, HAPLN4, HSPA4, KLHDC7A, L3MBTL3, LRRD1, LYL1, MAFF, MDM4, MLLT10, MRPL34, MRPS18C, NDUFB3, OR14J1, PEG10, PEX14, PHLDA3, PIDD1, POGLUT3, PRC1, SSBP4, SUGP1, SYCE2, TERT, TLR10, TNFSF10, TTC28, UQCRH, ZBTB38
Column: EMS84721-supplement-Supplementary_Table_8.xlsx-CCV_STRONG-gene
Caption: that were prioritized via potential coding/splicing changes (Supplementary Table 7), ten via promoter variants (**Supplementary Table 8**)

Genes (317): ACO2, ADAP2, ADCY9, ADO, AKAP12, AKAP9, ALDH4A1, ALS2CL, ANKLE1, ANXA13, AP1B1, APOBEC3A, ARHGEF38, ARL8B, ARRDC2, ATAD2, ATAD5, ATM, ATP13A1, ATP6V0A1, ATXN7, BAIAP2L2, BET1, BMI1, BORCS8-MEF2B, BRD9, BRME1, BRSK2, C16orf95, CALR, CASP8, CBX4, CCDC12, CCDC38, CCDC61, CCDC88C, CCDC91, CCR10, CCR2, CDK15, CDKN2A, CDKN2B, CENPM, CENPN, CHEK2, CILP2, CKS1B, CLK2, CLPTM1L, CMC2, CMSS1, CNTNAP1, COA3, COX11, CRLS1, CUX1, CYBRD1, CYP51A1, DAND5, DCAF17, DGLUCY, DMPK, DNAH11, DNAJC1, DNMT3A, DOCK2, DUSP4, DUSP8, ECT2, EFNA1, EIF1AD, ELL, EPS8L2, ERCC1, ERCC2, ESR1, ESRRG, ETNK2, EXO1, FAM91A1, FARSA, FBXO32, FDPS, FER1L6, FERMT1, FES, FGFR2, FOSB, FOSL1, FOXI1, GAS2L1, GATAD1, GATAD2A, GCAT, GIPR, GLRA3, GOLGA5, GPR68, GPX6, H1-0, H2AC18, HAL, HAPLN4, HDDC3, HMOX2, HNF4G, HSCB, HSD17B1, IFITM10, IFNA13, IGF2, IGFBP5, IL13, INS-IGF2, IRX5, ISYNA1, ITPK1, JMJD1C, KCNIP1, KCNK7, KCNMB1, KCTD1, KDELR3, KLC3, KLF5, KLHDC7A, KRTAP5-5, L3MBTL3, LAD1, LGALS1, LGR6, LIN54, LPCAT1, LRATD2, LRRC2, LSP1, LTF, LYL1, LYPD3, LYPD5, MAFF, MAN1A2, MAP1LC3B, MAP3K1, MAP3K20, MBIP, METAP2, MRI1, MRPL23, MRPL34, MRPS18C, MRPS21, MRPS35, MTERF1, MTMR12, MUC5B, MUC6, MYC, MYPOP, NAV1, NBEAL2, NBR1, NCOA1, NEK10, NF2, NIPSNAP1, NR2F6, NTN4, NUP43, OMG, OR12D1, OR2A7, OR2H1, OR2J2, OTUD7B, OVOL1, PACS1, PAX9, PCARE, PDGFB, PDZK1, PEG10, PHF5A, PHLDA3, PHRF1, PHTF1, PIAS3, PIDD1, PIK3R2, PITPNB, PKLR, PLA2G6, PLAC8, PLEKHH3, PLEKHO1, PLVAP, POMC, POP4, PPA2, PPARA, PPP1R12B, PRC1, PRDX2, PRELP, PRICKLE2, PRKRIP1, PRPF3, PTDSS2, PTH1R, RAB3C, RAD23A, RAD23B, RANBP9, RANGAP1, RASSF7, RBM8A, RCCD1, RDH12, RETREG1, RIN3, RMND1, RNF10, RNF138, RNF7, RNH1, RPL3, RPS6KA5, RSBN1, SACK1A, SACK1F, SEPTIN8, SETBP1, SETD2, SETD9, SF3B2, SH2B2, SHLD1, SIGIRR, SIPA1, SKIDA1, SLC16A8, SLC25A17, SLC25A22, SLC25A42, SLC26A11, SLC4A7, SLC6A19, SLC6A3, SMC1B, SNRPE, SNRPF, SNU13, SNX32, SOX13, SP4, SREBF2, SSBP2, SSBP4, STAT3, STAT5B, SUB1, SUMO4, SUN2, SYNE1, SYT8, TAB2, TBC1D16, TBXAS1, TCF7L2, TEFM, TENT5C, TERT, TET2, TH, THBS3, THOC5, TLR1, TLR10, TMEM151A, TMEM184B, TMEM200A, TMEM237, TMEM9, TNNT3, TNRC6B, TNS1, TOB2, TOM1L1, TOX3, TRAP1, TRIP13, TRMT6, TRMT61B, TSGA10IP, TSSC4, TSSK6, TTC28, TXNIP, USP44, VEZT, VTCN1, WDR43, XBP1, YJEFN3, YJU2B, ZBTB2, ZBTB38, ZDHHC11, ZFP36L1, ZNF101, ZNF221, ZNF223, ZNF227, ZNF283, ZNF365, ZNF575, ZNRF3
Column: EMS84721-supplement-Supplementary_Table_8.xlsx-PAI_pp0_01-COMB-mX-gene
Caption: that were prioritized via potential coding/splicing changes (Supplementary Table 7), ten via promoter variants (**Supplementary Table 8**)

Genes (236): ACO2, ADAP2, ADCY9, ADO, AKAP12, AKAP9, ALS2CL, ANXA13, AP1B1, ARL8B, ARRDC2, ATAD2, ATAD5, ATP13A1, ATP6V0A1, ATXN7, BAIAP2L2, BET1, BMI1, BORCS8-MEF2B, BRD9, BRME1, BRSK2, C16orf95, CALR, CASP8, CBX4, CCDC12, CCDC38, CCDC91, CCR10, CCR2, CDK15, CDKN2A, CDKN2B, CENPM, CENPN, CILP2, CLPTM1L, CMC2, CNTNAP1, COA3, CRLS1, CUX1, CYP51A1, DAND5, DNAH11, DNMT3A, DUSP4, DUSP8, ELL, EPS8L2, ESR1, ETNK2, EXO1, FAM91A1, FARSA, FBXO32, FER1L6, FERMT1, FES, GAS2L1, GATAD1, GATAD2A, GCAT, GOLGA5, GPX6, H1-0, H2AC18, HAL, HAPLN4, HDDC3, HMOX2, HNF4G, HSCB, HSD17B1, IFITM10, IFNA13, IGF2, IGFBP5, INS-IGF2, IRX5, ISYNA1, ITPK1, JMJD1C, KCTD1, KDELR3, KRTAP5-5, L3MBTL3, LAD1, LGALS1, LIN54, LPCAT1, LRATD2, LRRC2, LSP1, LTF, LYL1, LYPD3, LYPD5, MAFF, MAN1A2, MAP1LC3B, MAP3K1, MBIP, METAP2, MRI1, MRPL23, MRPS18C, MRPS21, MRPS35, MTERF1, MUC5B, MUC6, MYC, NBEAL2, NBR1, NCOA1, NEK10, NF2, NIPSNAP1, NTN4, NUP43, OMG, OR12D1, OR2H1, OR2J2, OTUD7B, PAX9, PDGFB, PDZK1, PEG10, PHF5A, PHLDA3, PHRF1, PHTF1, PIAS3, PIDD1, PIK3R2, PLA2G6, PLAC8, PLEKHH3, PLEKHO1, POMC, PPARA, PRC1, PRDX2, PRELP, PRICKLE2, PRKRIP1, PRPF3, PTDSS2, PTH1R, RAD23A, RANGAP1, RASSF7, RBM8A, RCCD1, RDH12, RETREG1, RIN3, RMND1, RNF138, RNH1, RPL3, RSBN1, SACK1A, SACK1F, SETBP1, SETD2, SH2B2, SHLD1, SIGIRR, SLC16A8, SLC25A17, SLC25A22, SLC25A42, SLC26A11, SLC4A7, SLC6A3, SMC1B, SNRPE, SNRPF, SNU13, SOX13, SP4, SREBF2, SSBP2, SSBP4, STAT3, STAT5B, SUMO4, SUN2, SYNE1, SYT8, TAB2, TBC1D16, TCF7L2, TEFM, TENT5C, TERT, TH, THOC5, TLR1, TLR10, TMEM184B, TMEM200A, TMEM237, TMEM9, TNNT3, TNRC6B, TNS1, TOB2, TRAP1, TRIP13, TRMT6, TSSC4, TSSK6, TXNIP, USP44, VEZT, VTCN1, XBP1, YJEFN3, YJU2B, ZBTB2, ZDHHC11, ZFP36L1, ZNF101, ZNF221, ZNF223, ZNF227, ZNF283, ZNF365, ZNF575, ZNRF3
Column: EMS84721-supplement-Supplementary_Table_8.xlsx-PAI_pp0_01-ERALL-PRm1-gene
Caption: that were prioritized via potential coding/splicing changes (Supplementary Table 7), ten via promoter variants (**Supplementary Table 8**)

Genes (21): ANKLE1, ATM, BRD9, ESR1, KLF5, LGR6, MRPL34, NAV1, NR2F6, PCARE, PLVAP, POP4, PPP1R12B, RAB3C, RMND1, RNF10, SLC6A19, SYNE1, TERT, TRMT61B, WDR43
Column: EMS84721-supplement-Supplementary_Table_8.xlsx-PAI_pp0_01-ERNEG-PRm0-gene
Caption: that were prioritized via potential coding/splicing changes (Supplementary Table 7), ten via promoter variants (**Supplementary Table 8**)

Genes (85): ALDH4A1, AP1B1, APOBEC3A, ARHGEF38, BMI1, CCDC61, CCDC88C, CHEK2, CKS1B, CLK2, CMSS1, COX11, CYBRD1, DCAF17, DGLUCY, DMPK, DNAJC1, DOCK2, ECT2, EFNA1, EIF1AD, ERCC1, ERCC2, ESRRG, FDPS, FGFR2, FOSB, FOSL1, FOXI1, GAS2L1, GCAT, GIPR, GLRA3, GPR68, H1-0, HNF4G, HSCB, IL13, KCNIP1, KCNK7, KCNMB1, KLC3, KLHDC7A, LGALS1, MAFF, MAP3K1, MAP3K20, MTMR12, MYPOP, OR2A7, OVOL1, PACS1, PDGFB, PDZK1, PIAS3, PITPNB, PKLR, PPA2, RAD23B, RANBP9, RNF7, RPS6KA5, SEPTIN8, SETBP1, SETD9, SF3B2, SIPA1, SKIDA1, SLC4A7, SNX32, SUB1, TBXAS1, TET2, THBS3, TMEM151A, TMEM184B, TNS1, TOM1L1, TOX3, TSGA10IP, TTC28, TXNIP, XBP1, ZBTB38, ZNRF3
Column: EMS84721-supplement-Supplementary_Table_8.xlsx-PAI_pp0_01-ERPOS-PRm1-gene
Caption: that were prioritized via potential coding/splicing changes (Supplementary Table 7), ten via promoter variants (**Supplementary Table 8**)

Genes (24): AKAP9, ANXA13, EFNA1, ESR1, GIPR, HNF4G, KLHDC7A, LSP1, MAP1LC3B, MUC5B, NBR1, PACS1, PDGFB, PEG10, PHLDA3, PIAS3, PLEKHH3, SF3B2, SNU13, SYT8, TERT, TMEM184B, TRMT6, TXNIP
Column: EMS84721-supplement-Supplementary_Table_8.xlsx-PAI_pp0_1-COMB-mX-gene
Caption: that were prioritized via potential coding/splicing changes (Supplementary Table 7), ten via promoter variants (**Supplementary Table 8**)

Genes (17): AKAP9, ANXA13, ESR1, HNF4G, LSP1, MAP1LC3B, MUC5B, NBR1, PDGFB, PEG10, PHLDA3, PLEKHH3, SNU13, SYT8, TMEM184B, TRMT6, TXNIP
Column: EMS84721-supplement-Supplementary_Table_8.xlsx-PAI_pp0_1-ERALL-PRm1-gene
Caption: that were prioritized via potential coding/splicing changes (Supplementary Table 7), ten via promoter variants (**Supplementary Table 8**)

Genes (7): EFNA1, GIPR, KLHDC7A, PACS1, PIAS3, SF3B2, TXNIP
Column: EMS84721-supplement-Supplementary_Table_8.xlsx-PAI_pp0_1-ERPOS-PRm1-gene
Caption: that were prioritized via potential coding/splicing changes (Supplementary Table 7), ten via promoter variants (**Supplementary Table 8**)

Genes (6): EFNA1, KLHDC7A, MUC5B, PACS1, PHLDA3, TXNIP
Column: EMS84721-supplement-Supplementary_Table_8.xlsx-PAI_pp0_3-COMB-mX-gene
Caption: that were prioritized via potential coding/splicing changes (Supplementary Table 7), ten via promoter variants (**Supplementary Table 8**)

Genes (20): AKAP9, ANKLE1, ATM, ATXN7, BRCA2, CHEK2, CUX1, DNMT3A, EP300, ESR1, EXO1, FGFR2, L3MBTL3, MAP3K1, PIDD1, RIN3, SETBP1, TET2, TGFBR2, TLR1
Column: EMS84721-supplement-Supplementary_Table_7.xlsx-Level_1_target_genes-gene
Caption: confidence from CCVs. Target genes included 20 that were prioritized via potential coding/splicing changes (**Supplementary Table 7**)

Genes (77): ACO2, ADCY3, AKAP9, ANXA13, AP4B1, APOBEC3A, APOBEC3A_B, ASTN2, ATAD5, ATG10, ATXN7, CALR, CASP10, CCDC91, CDCA7L, CDYL2, CHEK2, CILP2, CNTD1, CUX1, CYP51A1, DCLRE1B, DNAJC1, DNMT3A, EBF1, EFR3B, ELL, EP300, ESR1, EXO1, GAREM1, GATAD2A, GCDH, HELQ, ITPR1, KCNN4, KCTD1, L3MBTL3, LRRD1, MAST1, MAU2, MCM8, MRPS18C, MRTFA, MTMR11, NDUFA13, NEK10, NRIP1, OR2B3, PAX9, PDE4D, PHLDA3, PIDD1, PRC1, PSMD6, RAD51B, RCCD1, RIN3, SGCE, SLC14A2, SLC6A18, SLC6A19, SSBP4, SUGP1, TCF7L2, TENT5C, THOC7, TLR1, TLR10, TM6SF2, TRIM27, TTC28, VPS33B, WNK4, YJEFN3, ZC3H11A, ZMIZ1
Column: EMS84721-supplement-Supplementary_Table_7.xlsx-CCV_NEUTRAL-gene
Caption: confidence from CCVs. Target genes included 20 that were prioritized via potential coding/splicing changes (**Supplementary Table 7**)

Genes (24): ABHD8, ANKLE1, ATM, BABAM1, BRCA2, C11orf65, CCDC12, CCDC170, CFLAR, CLK1, ESR1, EXPH5, FTO, HYCC2, LGR6, MDM4, MSI1, NDUFB3, PDE4D, PEX14, POGLUT3, TERT, TNFSF10, WDR43
Column: EMS84721-supplement-Supplementary_Table_7.xlsx-CCV_ERNEG-gene
Caption: confidence from CCVs. Target genes included 20 that were prioritized via potential coding/splicing changes (**Supplementary Table 7**)

Genes (31): ADAM29, ARRDC3, CCDC88C, CDKAL1, CHEK2, CHST9, CMSS1, COL8A1, CYBRD1, ESRRG, FGFR2, FILIP1L, HSPA4, KLHDC7A, LRRC41, MAP3K1, MRPS30, MUC1, NEK10, PLA2G6, POLR3C, RAD51B, RANBP9, RNF115, SETBP1, STXBP4, TET2, TGFBR2, TRIM46, ZBTB38, ZFPM2
Column: EMS84721-supplement-Supplementary_Table_7.xlsx-CCV_ERPOS-gene
Caption: confidence from CCVs. Target genes included 20 that were prioritized via potential coding/splicing changes (**Supplementary Table 7**)

Genes (127): ABHD8, ACO2, ADAM29, ADCY3, AKAP9, ANKLE1, ANXA13, AP4B1, APOBEC3A, APOBEC3A_B, ARRDC3, ASTN2, ATAD5, ATG10, ATM, ATXN7, BABAM1, BRCA2, C11orf65, CALR, CASP10, CCDC12, CCDC170, CCDC88C, CCDC91, CDCA7L, CDKAL1, CDYL2, CFLAR, CHEK2, CHST9, CILP2, CLK1, CMSS1, CNTD1, COL8A1, CUX1, CYBRD1, CYP51A1, DCLRE1B, DNAJC1, DNMT3A, EBF1, EFR3B, ELL, EP300, ESR1, ESRRG, EXO1, EXPH5, FGFR2, FILIP1L, FTO, GAREM1, GATAD2A, GCDH, HELQ, HSPA4, HYCC2, ITPR1, KCNN4, KCTD1, KLHDC7A, L3MBTL3, LGR6, LRRC41, LRRD1, MAP3K1, MAST1, MAU2, MCM8, MDM4, MRPS18C, MRPS30, MRTFA, MSI1, MTMR11, MUC1, NDUFA13, NDUFB3, NEK10, NRIP1, OR2B3, PAX9, PDE4D, PEX14, PHLDA3, PIDD1, PLA2G6, POGLUT3, POLR3C, PRC1, PSMD6, RAD51B, RANBP9, RCCD1, RIN3, RNF115, SETBP1, SGCE, SLC14A2, SLC6A18, SLC6A19, SSBP4, STXBP4, SUGP1, TCF7L2, TENT5C, TERT, TET2, TGFBR2, THOC7, TLR1, TLR10, TM6SF2, TNFSF10, TRIM27, TRIM46, TTC28, VPS33B, WDR43, WNK4, YJEFN3, ZBTB38, ZC3H11A, ZFPM2, ZMIZ1
Column: EMS84721-supplement-Supplementary_Table_7.xlsx-CCV_STRONG-gene
Caption: confidence from CCVs. Target genes included 20 that were prioritized via potential coding/splicing changes (**Supplementary Table 7**)

Genes (558): ACADS, ACAT1, ACO2, ACTN1, ADAM15, ADAM29, ADAP2, ADCY3, ADCY9, ADGRV1, ADSL, AFF4, AKAP12, AKAP9, ALDH4A1, ALK, ALS2, AMDHD1, ANKIB1, ANKLE1, ANKRD35, ANXA13, AOC2, AP1B1, APOBEC3A, APOBEC3A_B, APOBEC3B, APOBEC3F, AQP4, ARHGAP18, ARHGEF38, ARID5B, ARL8B, ARMC6, ARRDC3, ASTN2, ATAD2, ATAD5, ATE1, ATF7IP, ATG10, ATM, ATP6V0A1, ATXN1, ATXN10, ATXN7, BABAM1, BCL2L15, BET1, BLM, BORCS8-MEF2B, BRCA1, BRCA2, BRD9, BRME1, BRSK2, BZW1, C11orf21, C11orf65, C16orf95, CABP1, CACNA1A, CALR, CASP10, CASP8, CASZ1, CATSPERB, CATSPERT, CAVIN1, CBX6, CCDC117, CCDC12, CCDC170, CCDC38, CCDC40, CCDC61, CCDC88C, CCDC91, CCND1, CCR10, CD177, CD83, CDCA7L, CDH2, CDKN2A, CDYL2, CENPM, CENPN, CENPO, CENPS, CENPS-CORT, CFLAR, CHEK2, CHID1, CHST9, CILP2, CIROZ, CKM, CLK2, CLPTM1L, CMC1, CMC2, CMSS1, CNTD1, CNTNAP1, COL8A1, COQ5, COX11, CPD, CPSF2, CRISPLD1, CRLF3, CRLS1, CRTC1, CRTC3, CTSD, CTSW, CUX1, CYBRD1, CYP2D6, CYP2D7, CYP51A1, DCAF17, DCST1, DDX10, DEAF1, DGLUCY, DNAH11, DNAJA3, DNAJC1, DNMT3A, DOCK2, DTNB, DUSP8, DYNC1I2, DYNLL1, DYNLRB2, EBF1, ECT2, EFR3B, EIF3L, ELL, EMID1, EML2, EP300, EPB41L5, EPS8L2, ESR1, ESRRG, ETHE1, EWSR1, EXO1, EXPH5, FAAH, FAM114A1, FAM227A, FAM91A1, FARSA, FBLN1, FBLN5, FBXL7, FBXO31, FBXO32, FER1L6, FERMT1, FGD6, FGF10, FGF19, FGFR2, FH, FILIP1L, FLACC1, FNDC3B, FOSL1, FOXA3, FOXI1, FRY, FSTL4, FTO, GAA, GADD45GIP1, GADL1, GAREM1, GATAD2A, GCAT, GCDH, GCSH, GDAP2, GFOD1, GLI2, GLIS2, GMPR, GOLPH3, GOSR1, GPAT3, GPATCH2, GPBP1, GPBP1L1, GRHL2, GRIN2B, GTPBP1, HAUS8, HELQ, HIPK1, HJV, HMOX2, HNF4G, HSCB, HSD17B1, HSPA4, HYCC2, IFITM10, IFITM3, IGF2, IGFBP5, IGFL2, IGSF21, INS, INS-IGF2, INSYN2B, IPO9, IQGAP1, IRF7, IRGQ, ISL1, ITGA10, ITGA6, ITPK1, ITPR1, JMJD1C, KATNA1, KCNIP1, KCNN3, KCNN4, KCNU1, KCTD1, KDM7A, KIF13B, KIF21B, KIF3A, KIF9, KLC3, KLF12, KLF3, KLF5, KLHL26, KLHL27, KLHL38, KMO, KREMEN1, L3MBTL2, L3MBTL3, LCP2, LGR6, LIN54, LMNTD2, LRRC2, LRRC56, LRRD1, LRRN4, LTF, LURAP1, MAFF, MAGI3, MAN1A2, MAP3K1, MAP3K11, MAP3K20, MAST1, MAST2, MAU2, MBIP, MCM8, MEF2B, MEI1, MEP1B, METAP1D, METAP2, METTL8, MIER3, MKLN1, MKNK1, MLLT10, MLX, MOB2, MRI1, MRPS35, MRTFA, MTAP, MTMR11, MTMR12, MUC1, MUC5AC, MUC5B, MUC6, MVB12A, MYL10, MYPOP, NAV1, NBEAL2, NBPF10, NBPF26, NBPF9, NCALD, NCAN, NCEH1, NCOA1, NDUFA13, NEFH, NEK10, NF1, NF2, NFIX, NIPSNAP1, NKD2, NOL12, NOVA2, NPNT, NPR3, NPTXR, NR2F6, NRIP1, NSUN4, NTAQ1, NTN4, NWD1, OLFML3, OPTC, OTUD7B, OVOL1, P3R3URF-PIK3R3, PACS1, PAPPA, PARP12, PARP8, PAX7, PAX9, PBX4, PDE4D, PDK1, PDZD2, PEX1, PEX14, PHLDA3, PHLDB3, PHRF1, PHTF1, PI15, PIAS3, PIBF1, PIDD1, PIK3R3, PIP4K2A, PITPNB, PKP1, PLA2G6, PLB1, PLD5, PLEKHA6, PLEKHH3, PNPLA2, POLR2F, POLR2L, POMC, PPA2, PPARA, PPFIBP1, PPP1R12B, PPP1R9A, PPP4R3A, PRC1, PRDX2, PRICKLE2, PRKRIP1, PRPF3, PRSS50, PSMD6, PTDSS2, PTH1R, PTHLH, PXYLP1, RAB35, RAB3C, RAD23B, RAD51B, RALB, RANBP9, RANGAP1, RAPGEF4, RAPGEF5, RASA2, RBFOX3, RBM8A, RCCD1, RDH12, REP15, RETREG1, RETREG3, RHBDD3, RIN3, RMND1, RNF115, RNF145, RNF182, RNF213, RNH1, RPGRIP1L, RPRD2, RPS23, RSBN1, RTKN2, RUMY3, SACK1A, SACK1F, SAMD3, SCYL1, SEPTIN3, SEPTIN8, SETBP1, SETD2, SETD9, SETMAR, SF3B2, SFTPA2, SGCE, SGSH, SGSM3, SHLD1, SLC12A7, SLC14A2, SLC24A4, SLC25A12, SLC25A21, SLC25A22, SLC25A36, SLC25A42, SLC37A3, SLC4A7, SLC6A18, SLC6A19, SLC6A3, SLX4, SMC1B, SMCO2, SMG9, SMIM45, SNX32, SOX13, SP4, SPAG17, SPAG6, SPATA16, SPDYA, SREBF2, SSBP2, SSBP4, STAT5A, STAT5B, STXBP4, SUB1, SUGP1, SUMF1, SUN2, SV2B, SYMPK, SYNE1, SYNGR1, SYNPR, SYT8, TAB1, TAB2, TAF4B, TALDO1, TBC1D16, TBC1D7, TBXAS1, TCF7L2, TEF, TENT5C, TERT, TET2, TEX101, TFAP4, TGFBR2, THOC5, THOC7, TLK1, TLR1, TLR10, TLR6, TM6SF2, TMEM151A, TMEM156, TMEM184B, TMEM200A, TMEM80, TNNT3, TNRC6B, TNS1, TOB2, TOM1L1, TOX3, TPCN2, TPK1, TRAP1, TRAPPC8, TRIM27, TRIM46, TRIOBP, TRMT6, TRMU, TRPM5, TSGA13, TTC28, TUBG1, TXNIP, UBE4B, UNC119B, USHBP1, UST, VEZT, VGLL3, VPS33B, VPS45, VTCN1, VTI1A, WBP2NL, WDR43, WDR64, WNK4, WNT7B, XRCC6, YJEFN3, YJU2B, ZBTB2, ZBTB38, ZC3H11A, ZC3H12D, ZCCHC14, ZCCHC24, ZDHHC11, ZFPM2, ZFR, ZFYVE26, ZMIZ1, ZNF101, ZNF14, ZNF155, ZNF223, ZNF227, ZNF253, ZNF283, ZNF365, ZNF428, ZNF45, ZNF791, ZNF93, ZNRF3
Column: EMS84721-supplement-Supplementary_Table_7.xlsx-PAI_pp0_01-COMB-mX-gene
Caption: confidence from CCVs. Target genes included 20 that were prioritized via potential coding/splicing changes (**Supplementary Table 7**)

Genes (389): ACO2, ACTN1, ADAP2, ADCY3, ADCY9, ADSL, AKAP12, AKAP9, ALS2, AMDHD1, ANKIB1, ANXA13, AOC2, AP1B1, APOBEC3A, APOBEC3A_B, APOBEC3B, APOBEC3F, AQP4, ARHGAP18, ARID5B, ARL8B, ARMC6, ASTN2, ATAD2, ATAD5, ATE1, ATF7IP, ATG10, ATP6V0A1, ATXN1, ATXN10, ATXN7, BCL2L15, BET1, BLM, BORCS8-MEF2B, BRCA1, BRME1, BRSK2, BZW1, C11orf21, C16orf95, CACNA1A, CALR, CASP10, CASP8, CATSPERT, CAVIN1, CBX6, CCDC117, CCDC12, CCDC170, CCDC38, CCDC40, CCDC91, CCR10, CD177, CDCA7L, CDKN2A, CDYL2, CENPM, CENPN, CENPO, CFLAR, CHEK2, CHID1, CHST9, CILP2, CLPTM1L, CMC1, CMC2, CNTD1, CNTNAP1, CPD, CPSF2, CRISPLD1, CRLF3, CRLS1, CRTC1, CRTC3, CTSD, CUX1, CYP2D6, CYP2D7, CYP51A1, DEAF1, DNAH11, DNAJC1, DNMT3A, DTNB, DUSP8, DYNLRB2, EBF1, EFR3B, EIF3L, ELL, EMID1, EP300, EPB41L5, EPS8L2, ESR1, ETHE1, EWSR1, EXO1, FAM114A1, FAM91A1, FARSA, FBLN1, FBXL7, FBXO31, FBXO32, FER1L6, FERMT1, FGD6, FGF10, FGFR2, FH, FLACC1, GAA, GADD45GIP1, GAREM1, GATAD2A, GCAT, GCDH, GCSH, GDAP2, GLI2, GMPR, GOSR1, GPAT3, GPBP1, GRIN2B, HELQ, HIPK1, HSCB, HSD17B1, HYCC2, IFITM10, IFITM3, IGF2, IGFBP5, INS, INS-IGF2, IPO9, IQGAP1, IRF7, IRGQ, ISL1, ITGA10, ITPK1, ITPR1, JMJD1C, KATNA1, KCNN4, KCNU1, KCTD1, KIF13B, KIF21B, KIF9, KLF3, KLHL26, KLHL38, KMO, KREMEN1, L3MBTL2, L3MBTL3, LIN54, LMNTD2, LRRC2, LRRC56, LRRD1, LRRN4, LTF, MAGI3, MAN1A2, MAP3K1, MAST1, MAU2, MBIP, MCM8, MEF2B, MEI1, MEP1B, METAP2, MIER3, MKLN1, MLLT10, MLX, MOB2, MRI1, MRPS35, MRTFA, MTAP, MTMR11, MUC5AC, MUC5B, MUC6, MYL10, NAV1, NBEAL2, NBPF10, NBPF26, NBPF9, NCAN, NCOA1, NDUFA13, NEFH, NEK10, NF1, NF2, NFIX, NIPSNAP1, NKD2, NOL12, NPTXR, NRIP1, NTAQ1, NTN4, OLFML3, OPTC, OTUD7B, PAPPA, PARP8, PAX9, PBX4, PEX1, PHLDA3, PHLDB3, PHRF1, PHTF1, PI15, PIDD1, PIP4K2A, PITPNB, PKP1, PLA2G6, PLD5, PLEKHA6, PLEKHH3, PNPLA2, POLR2L, POMC, PPARA, PPFIBP1, PPP1R9A, PRC1, PRDX2, PRICKLE2, PRKRIP1, PRPF3, PRSS50, PSMD6, PTDSS2, PTH1R, PTHLH, RAD51B, RALB, RANGAP1, RAPGEF5, RBFOX3, RCCD1, RDH12, REP15, RETREG1, RETREG3, RIN3, RMND1, RNF115, RNF145, RNF213, RNH1, RPRD2, RPS23, RSBN1, RTKN2, RUMY3, SACK1A, SACK1F, SAMD3, SEPTIN3, SETBP1, SETD2, SETD9, SETMAR, SGCE, SGSH, SGSM3, SHLD1, SLC12A7, SLC14A2, SLC24A4, SLC25A21, SLC25A22, SLC25A42, SLC4A7, SLC6A18, SLC6A19, SLC6A3, SLX4, SMC1B, SMCO2, SMG9, SMIM45, SOX13, SP4, SPAG17, SPAG6, SREBF2, SSBP2, SSBP4, STAT5A, STAT5B, SUGP1, SUMF1, SV2B, SYNE1, SYNGR1, SYNPR, SYT8, TAB1, TAB2, TAF4B, TALDO1, TBC1D16, TCF7L2, TEF, TENT5C, TERT, TEX101, TFAP4, THOC5, THOC7, TLR1, TLR10, TLR6, TM6SF2, TMEM156, TMEM184B, TMEM200A, TMEM80, TNNT3, TNRC6B, TNS1, TOB2, TRAP1, TRAPPC8, TRIM27, TRIOBP, TRMT6, TRMU, TRPM5, TSGA13, TTC28, TUBG1, TXNIP, UST, VEZT, VGLL3, VPS33B, VPS45, VTCN1, VTI1A, WBP2NL, WDR64, WNK4, WNT7B, XRCC6, YJEFN3, YJU2B, ZC3H11A, ZC3H12D, ZCCHC14, ZCCHC24, ZFYVE26, ZMIZ1, ZNF101, ZNF14, ZNF155, ZNF223, ZNF227, ZNF253, ZNF283, ZNF365, ZNF428, ZNF45, ZNF791, ZNF93, ZNRF3
Column: EMS84721-supplement-Supplementary_Table_7.xlsx-PAI_pp0_01-ERALL-PRm1-gene
Caption: confidence from CCVs. Target genes included 20 that were prioritized via potential coding/splicing changes (**Supplementary Table 7**)

Genes (61): ACADS, ACAT1, ADCY9, ALK, ANKLE1, ATM, BABAM1, BRCA2, BRD9, C11orf65, CABP1, CASZ1, CCDC170, CDH2, CENPS, CENPS-CORT, CIROZ, CLPTM1L, COQ5, DDX10, DNAJA3, DYNLL1, ESR1, EXPH5, FRY, FTO, GLI2, GLIS2, HAUS8, HMOX2, KLF12, KLF5, LGR6, MVB12A, NAV1, NR2F6, NWD1, PDE4D, PEX14, PIBF1, PLB1, PPP1R12B, RAB35, RAB3C, RALB, RMND1, RPGRIP1L, SFTPA2, SLC6A19, SLX4, SPDYA, SYNE1, TERT, TRAP1, UBE4B, UNC119B, USHBP1, WDR43, ZBTB2, ZDHHC11, ZMIZ1
Column: EMS84721-supplement-Supplementary_Table_7.xlsx-PAI_pp0_01-ERNEG-PRm0-gene
Caption: confidence from CCVs. Target genes included 20 that were prioritized via potential coding/splicing changes (**Supplementary Table 7**)

Genes (165): ACTN1, ADAM15, ADAM29, ADGRV1, AFF4, ALDH4A1, ANKRD35, AP1B1, APOBEC3A, APOBEC3A_B, ARHGEF38, ARRDC3, ATE1, CATSPERB, CCDC61, CCDC88C, CCND1, CD83, CHEK2, CHST9, CKM, CLK2, CMC1, CMSS1, COL8A1, COX11, CRISPLD1, CTSW, CYBRD1, DCAF17, DCST1, DGLUCY, DNAJC1, DOCK2, DYNC1I2, ECT2, EIF3L, EMID1, EML2, ESRRG, EWSR1, FAAH, FAM227A, FBLN5, FGF19, FGFR2, FILIP1L, FNDC3B, FOSL1, FOXA3, FOXI1, FSTL4, GADL1, GFOD1, GOLPH3, GPATCH2, GPBP1, GPBP1L1, GRHL2, GTPBP1, HJV, HNF4G, HSCB, HSPA4, IGFL2, IGSF21, INSYN2B, ITGA10, ITGA6, KCNIP1, KCNN3, KCTD1, KDM7A, KIF3A, KLC3, KLHL27, KREMEN1, LCP2, LURAP1, MAFF, MAP3K1, MAP3K11, MAP3K20, MAST2, METAP1D, METTL8, MIER3, MKNK1, MLLT10, MTMR12, MUC1, MYPOP, NCALD, NCEH1, NEK10, NF2, NOVA2, NPNT, NPR3, NPTXR, NRIP1, NSUN4, OVOL1, P3R3URF-PIK3R3, PACS1, PARP12, PAX7, PDK1, PDZD2, PI15, PIAS3, PIK3R3, PIP4K2A, PITPNB, PLA2G6, POLR2F, PPA2, PPP4R3A, PXYLP1, RAD23B, RAD51B, RANBP9, RAPGEF4, RASA2, RBM8A, RHBDD3, RNF115, RNF182, RUMY3, SCYL1, SEPTIN8, SETBP1, SF3B2, SLC14A2, SLC25A12, SLC25A36, SLC37A3, SLC4A7, SNX32, SPAG6, SPATA16, STXBP4, SUB1, SUN2, SYMPK, TBC1D7, TBXAS1, TET2, TGFBR2, THOC5, TLK1, TMEM151A, TMEM184B, TOM1L1, TOX3, TPCN2, TPK1, TRIM46, TRIOBP, TTC28, ZBTB38, ZFPM2, ZFR, ZFYVE26, ZNRF3
Column: EMS84721-supplement-Supplementary_Table_7.xlsx-PAI_pp0_01-ERPOS-PRm1-gene
Caption: confidence from CCVs. Target genes included 20 that were prioritized via potential coding/splicing changes (**Supplementary Table 7**)

Genes (44): ADCY9, APOBEC3A, APOBEC3A_B, ARHGEF38, ATAD5, BRCA2, CCDC170, CCDC88C, CDYL2, CHEK2, CHST9, CPD, ESR1, ETHE1, EXO1, FGFR2, GAA, GOSR1, GRHL2, HIPK1, INS, INS-IGF2, KCNN4, MCM8, MTMR11, NEK10, PHLDA3, PIDD1, PIP4K2A, RAD51B, RIN3, RNF115, SETBP1, SLC14A2, SLC24A4, SLC25A21, SYT8, TERT, THOC5, TLR1, TMEM156, TRIM46, ZBTB38, ZNRF3
Column: EMS84721-supplement-Supplementary_Table_7.xlsx-PAI_pp0_1-COMB-mX-gene
Caption: confidence from CCVs. Target genes included 20 that were prioritized via potential coding/splicing changes (**Supplementary Table 7**)

Paper: PMC6974400 (part 1 of 4)
